Gene lists read by software from the paper's tables and supplementary files (Rummagene). Names were converted to human gene symbols, whatever the organism studied; row order is not kept.

Genes (31): CCSER2, KATNB1, UBXN10, ATPAF2, PLA2G2C, DRC3, DRG2, ADGRG3, PLA2G2D, HTR2B, BRWD1, DRC7, PLA2G5, LONP2, ABCC12, ADGRG1, SIAH1, PSMD1, GFRA1, PLA2G2F, LMO7, KIFC3, ARMC9, MYO15A, ELOVL6, COL11A1, GID4, SAMD12, CCL25, VMA21, PLA2G2A
Column: 12983_2021_387_MOESM1_ESM.docx-3-Gene_symble
Caption: region and other native regions across China to an average sequencing depth of ~ **1**  Additional file 1: Table S1. Sample information and sequencing statistics. Table S2. Cross-validation errors for different K values. Table S3. Best replicate of each of the optimized demographic models using ∂a∂i. Table S4. 42 genes in outlier regions between XJ and other native populations. Table S5. Functional enrichment of genes with allele frequency shifts throughout the genome for XJ rats

Paper: PMC7836188
